Gene lists read by software from the paper's tables and supplementary files (Rummagene). Names were converted to human gene symbols, whatever the organism studied; row order is not kept.

Genes (5): ASRGL1, ATP5PO, GSTM5, NDUFA10, SOD2
Column: EHP378.nxml--Symbol
Caption: were observed in only 8 spots. Six of these spots were identified by ESI-MS/MS (**Table 2**)  List of differentially expressed proteins in adult mouse spermatozoa following gestational exposure to BPATDIcPHGPXATP5OGSTM5NDUFA10ASRGL1SOD2

Paper: PMC5289913
